Paper: PMC8748947
Gene lists read by software from the paper's tables and supplementary files (Rummagene). Names were converted to human gene symbols, whatever the organism studied; row order is not kept.

Column: 41467_2021_27734_MOESM4_ESM.xlsx-Fig_3d-Unnamed_1
Genes (291): AHR, AIRE, ALX1, ARNT, ARNT2, ATF1, ATF2, ATF3, ATOH1, BACH1, BARX2, BATF, BCL6, BMAL1, BRCA1, CDC5L, CDX1, CDX2, CDX4, CEBPA, CEBPB, CEBPD, CEBPE, CEBPG, CEBPZ, CREB1, CREM, CSTA, CTCF, CUX1, CXXC1, DBP, DDIT3, DLX2, DLX3, E2F1, E2F2, E2F3, E2F4, E2F5, E2F6, E2F7, E4F1, EBF1, EGR1, EGR2, EGR3, EGR4, EHF, ELF1, ELF2, ELF3, ELF5, ELK1, ELK3, ELK4, EPAS1, ERG, ESR1, ESRRA, ESRRB, ESRRG, ETS1, ETS2, ETV4, ETV5, EVX1, EVX2, FEV, FLI1, FOS, FOSB, FOSL1, FOSL2, FOXA1, FOXA2, FOXA3, FOXC1, FOXC2, FOXD1, FOXD3, FOXF1, FOXF2, FOXI1, FOXJ2, FOXM1, FOXO1, FOXO3, FOXO4, FOXP2, FOXP3, FOXQ1, FUBP1, GABPA, GATA1, GATA2, GATA3, GATA4, GATA5, GATA6, GCM1, GFI1, GFI1B, GLI1, GLI2, GLI3, GLIS3, HAND1, HBP1, HES1, HESX1, HEY2, HIC1, HIF1A, HINFP, HLF, HLTF, HMGA1, HMGA2, HNF1A, HNF1B, HNF4A, HNF4G, HSF1, HSF2, IKZF1, INSM1, IRF1, IRF2, IRF3, IRF4, IRF5, IRF7, IRF8, IRF9, ISL1, JUN, JUNB, JUND, KLF1, KLF15, KLF3, KLF4, KLF6, KLF8, LEF1, LHX2, LHX3, MAF, MAFA, MAFB, MAFG, MAX, MAZ, MBD2, MECOM, MECP2, MEF2A, MEF2C, MEF2D, MEIS1, MEIS2, MITF, MSX2, MTF1, MXI1, MYB, MYC, MYCN, MYF6, MYOD1, MYOG, NFAT5, NFE2, NFIL3, NFKB1, NFKB2, NFYB, NFYC, NOBOX, NR0B1, NR1D1, NR1H2, NR1H4, NR2C1, NR2C2, NR2E3, NR2F6, NR3C2, NR4A1, NR4A2, NR4A3, NR5A2, NR6A1, NRF1, OLIG2, ONECUT1, OTX1, OTX2, OVOL1, PAX6, PAX8, PBX1, PBX2, PBX3, PDX1, PITX2, PPARD, PRDM1, PROP1, PRRX1, PRRX2, PTF1A, PURA, RARB, RBPJ, REL, RELB, REST, RFX1, RFX2, RFX3, RORA, RORC, RREB1, RUNX1, RUNX2, RUNX3, RXRA, RXRB, RXRG, SMAD1, SMAD2, SMAD3, SMAD4, SNAI1, SNAI2, SOX10, SOX13, SOX15, SOX17, SOX18, SOX2, SOX3, SOX4, SOX5, SOX9, SP2, SP3, SP4, SPI1, SPIB, SPZ1, SRF, SRY, STAT1, STAT2, STAT3, STAT4, STAT6, TBP, TBX2, TBX20, TBX3, TBX5, TCF12, TCF4, TCF7, TEAD1, TEAD3, TEAD4, TEF, TF, TFCP2, TFDP1, TFE3, TFEB, TP53, TP73, USF1, USF2, VSX2, WT1, XBP1, ZBTB6, ZEB1, ZFHX3, ZFX, ZIC1, ZIC2, ZIC3

Column: 41467_2021_27734_MOESM4_ESM.xlsx-Fig_3d-Unnamed_10
Genes (419): AHR, AIRE, ALX1, ALX3, ALX4, ARNT, ARNT2, ARX, ASCL2, ATF1, ATF2, ATF3, ATF6, ATF7, ATOH1, BACH1, BARX1, BARX2, BATF3, BCL6, BCL6B, BMAL1, BPTF, BRCA1, CDC5L, CDX1, CDX2, CEBPA, CEBPB, CEBPD, CEBPE, CEBPG, CEBPZ, CENPB, CLOCK, CPEB1, CREB1, CREB3, CREB5, CREM, CRX, CSTA, CTCF, CTCFL, CUX1, CUX2, CXXC1, DBP, DDIT3, DLX1, DLX2, DLX3, DLX4, DLX5, DLX6, DMBX1, DPRX, DRGX, DUXA, E2F1, E2F2, E2F3, E2F4, E2F5, E2F6, E2F7, E2F8, E4F1, EBF1, EGR2, EGR3, EGR4, ELF1, ELF2, ELF3, ELF5, ELK1, ELK3, ELK4, EMX1, EMX2, EOMES, EPAS1, ERF, ERG, ESRRA, ESRRB, ESRRG, ESX1, ETS1, ETS2, ETV1, ETV2, ETV3, ETV4, ETV5, ETV6, ETV7, EVX1, EVX2, FEV, FIGLA, FLI1, FOS, FOSB, FOSL1, FOSL2, FOXA1, FOXA2, FOXA3, FOXB1, FOXC1, FOXC2, FOXD1, FOXD2, FOXD3, FOXF1, FOXF2, FOXG1, FOXH1, FOXI1, FOXJ2, FOXK1, FOXL1, FOXM1, FOXO1, FOXO3, FOXO4, FOXO6, FOXP2, FOXP3, FOXQ1, FUBP1, GABPA, GATA2, GATA3, GATA4, GATA5, GBX1, GBX2, GCM1, GCM2, GFI1, GFI1B, GLI1, GLI2, GLI3, GLIS1, GLIS2, GLIS3, GMEB2, GRHL1, GSC, GSC2, GSX1, GSX2, HAND1, HBP1, HES1, HES5, HES7, HESX1, HEY1, HEY2, HIC1, HIC2, HIF1A, HINFP, HLF, HLTF, HMGA1, HMGA2, HMX1, HMX2, HMX3, HNF1A, HNF1B, HNF4A, HNF4G, HOMEZ, HSF1, HSF2, HSF4, HSFY1, ID4, IKZF1, INSM1, IRF1, IRF2, IRF3, IRF4, IRF5, IRF7, IRF8, IRF9, IRX2, IRX3, ISL1, ISL2, ISX, JDP2, JUN, JUNB, JUND, KLF1, KLF12, KLF13, KLF14, KLF15, KLF16, KLF3, KLF4, KLF6, KLF8, LBX2, LEF1, LHX2, LHX3, LHX4, LHX6, LHX8, LHX9, LMX1A, LMX1B, MAF, MAFA, MAFB, MAFF, MAX, MAZ, MBD2, MECOM, MECP2, MEF2A, MEF2B, MEF2C, MEF2D, MEIS1, MEIS2, MEIS3, MEOX1, MEOX2, MESP1, MITF, MIXL1, MLX, MNT, MNX1, MSX1, MSX2, MTF1, MYB, MYC, MYCN, MYF6, MYOD1, MYOG, MZF1, NEUROG2, NFAT5, NFE2, NFIC, NFIL3, NFKB1, NFKB2, NFYA, NFYB, NFYC, NOBOX, NOTO, NR0B1, NR1D1, NR1H2, NR1H4, NR2C1, NR2C2, NR2E1, NR2E3, NR2F6, NR3C2, NR4A1, NR4A2, NR4A3, NR5A2, NR6A1, NRF1, NRL, OLIG1, OLIG2, OLIG3, ONECUT1, OTX1, OTX2, OVOL1, PAX1, PAX3, PAX4, PAX6, PAX7, PAX8, PBX1, PBX2, PBX3, PDX1, PITX1, PITX2, PITX3, PPARD, PRDM1, PRDM4, PROP1, PROX1, PRRX1, PRRX2, PTF1A, PURA, RARB, RAX, RAX2, REL, RELB, REST, RFX1, RFX2, RFX3, RFX4, RFX5, RORA, RORC, RREB1, RUNX1, RUNX2, RUNX3, RXRA, RXRB, RXRG, SCRT1, SCRT2, SHOX, SHOX2, SMAD1, SMAD2, SMAD3, SMAD4, SNAI1, SNAI2, SOX1, SOX10, SOX11, SOX13, SOX15, SOX17, SOX18, SOX2, SOX21, SOX3, SOX4, SOX5, SOX7, SOX8, SOX9, SP2, SP3, SP4, SPDEF, SPI1, SPIB, SPIC, SPZ1, SRF, SRY, STAT2, STAT3, STAT4, STAT6, TBP, TBR1, TBX1, TBX15, TBX19, TBX2, TBX20, TBX21, TBX3, TBX4, TBX5, TCF12, TCF4, TCF7, TEAD1, TEAD3, TEAD4, TEF, TF, TFAP4, TFCP2, TFE3, TFEB, TGIF2, THAP1, TP53, USF1, USF2, VAX1, VAX2, VENTX, VSX1, VSX2, WT1, XBP1, ZBED1, ZBTB6, ZEB1, ZFHX3, ZFX, ZIC1, ZIC2, ZIC3, ZIC4

Column: 41467_2021_27734_MOESM4_ESM.xlsx-Fig_6a-Relative_expression_of_potential_C_EBPB_targets_upon_C_EBPB_overexpression_in_MDA_adapted_cells; 41467_2021_27734_MOESM4_ESM.xlsx-Fig_6b-Relative_expression_of_potential_C_EBPB_targets_upon_C_EBPB_overexpression_in_HCC1806_adapted_cells
Genes (9): CHST4, CLDN1, CRISPLD1, LCN2, LYPD6B, MMP9, NELL2, SERPINB2, SERPINB7
